Paper: PMC10724628
Gene lists read by software from the paper's tables and supplementary files (Rummagene). Names were converted to human gene symbols, whatever the organism studied; row order is not kept.

Column: FSN3-11-7887-s001.docx-1-Antibodies
Caption: Green Master MIX (Thermo Fisher Scientific). The primer sequences used are listed in Table **S1**  Table S1  Click here for additional data file
Genes (8): IL6 MMP13 MMP3 MMP9 MT-CO2 TIMP1 TIMP2 TIMP3
